Gene lists read by software from the paper's tables and supplementary files (Rummagene). Names were converted to human gene symbols, whatever the organism studied; row order is not kept.

Genes (70): AKT1, APC, AR, ASH2L, ATM, ATR, AURKA, AXIN2, BCL2, BIRC2, BMI1, BRCA1, BRD7, BTG3, CASP3, CBX5, CCNA2, CCNB1, CCNB2, CCND1, CCND3, CCNE1, CCNE2, CDC20, CDC25A, CDC6, CDH1, CDK1, CDK2, CDK4, CDKN1A, CDKN2A, CEBPA, CENPA, CHEK1, CHEK2, CHUK, CREBBP, CSNK1A1, CUL1, DDX5, DNMT1, DNMT3A, E2F1, E2F2, E2F3, EGLN1, EGLN3, ELF4, FOXO3, GLI1, GLI2, GSK3B, HDAC1, HIC1, HIF1A, JUN, LEF1, MAP2K1, MAP2K2, MAPK14, MAPK8, MDM2, MYC, PPP2CA, SIRT1, SMAD2, SMAD3, SMAD4, YWHAB
Column: 13065_2023_1082_MOESM1_ESM.xlsx-1a-Unnamed_1
Caption: Supplementary Material 1: Identification and prioritization of motifs to derive a core regulatory network: (1a) FBLs in E2F1 map and ranking score (1b) top-ranked FBLs in melanoma (1c) weighting scenarios for motif prioritization and (1d) regulatory core interactions

Genes (87): BIRC3, BRCA1, CCNA2, CCND1, CCNE1, CDC20, CDK1, CDK2, CDK4, CDKN1B, CDKN2A, CHEK1, CHEK2, CIP2A, CREB1, CTNNB1, E2F1, E2F2, E2F3, E2F4, E2F5, E2F6, E2F7, EED, EGFR, ELF4, EP300, ERCC1, EZH2, FBXO5, FGFR1, FN1, FOXO3, GSK3B, HIC1, HIF1A, HNRNPD, IGF1R, JMY, JUN, KAT2B, KDR, KPNA2, MAP3K5, MAPK1, MAPK3, MDM2, MDM4, MXD3, MYC, NFKB1, NPM1, PPP1CA, PPP1CB, PPP1CC, PPP1R13B, PPP2CA, PPP2CB, PPP2R1A, PPP2R2A, PPP2R2D, PRKAA2, PTPN1, RARA, RB1, RBBP4, RBL1, RBL2, RELA, RNF2, SETDB1, SIAH1, SIN3A, SIRT1, SKP2, SNAI1, SP1, SUZ12, TP53, TP53BP2, TP73, TRIM28, TUBG1, TWIST1, VEGFC, YWHAQ, YWHAZ
Column: 13065_2023_1082_MOESM1_ESM.xlsx-1a-Unnamed_2

Genes (90): AXIN2, CDC20, CDC25A, CDK1, CDK4, CDKN1A, CDKN1B, CDKN2A, CDKN2C, CDT1, CTNNB1, CUL1, E2F1, E2F2, E2F3, E2F4, E2F5, E2F6, EED, EP300, EZH2, FBXO5, FLT4, FOXA1, FOXO3, FZR1, GSK3B, HDAC1, HDAC3, HIC1, HMGA1, HMGA2, KAT2B, KPNA2, LEF1, MAP3K5, MAX, MDM2, MGA, MYBL2, MYC, NCOA3, NCOA6, NFKB1, NFKBIA, PA2G4, PARP1, PCNA, PEBP4, PMAIP1, POLR2A, PPP1CA, PPP1CC, PPP2R1A, PPP2R1B, PPP2R2A, PPP2R2B, PPP2R2C, PPP2R2D, PRMT2, PTPA, QKI, RB1, RBBP4, RBBP8, RBL1, SFN, SIAH1, SIRT1, SIVA1, SKP1, SKP2, SMAD4, SNAI1, SNAI2, SP1, SP3, SRC, TCF4, TP53, TRAF1, TWIST1, UHRF2, XIAP, YWHAB, YWHAE, YWHAG, YWHAQ, ZEB1, ZEB2
Column: 13065_2023_1082_MOESM1_ESM.xlsx-1a-Unnamed_3

Genes (8): AKT1, AXIN2, BCL2, CCNA2, CCNB1, CCNE2, CDKN2A, E2F1
Column: 13065_2023_1082_MOESM1_ESM.xlsx-1b-Unnamed_1

Genes (14): CDC20, CDK1, CDK2, CIP2A, CTNNB1, E2F1, E2F2, FOXO3, MDM2, MDM4, RB1, SIRT1, SP1, TP53
Column: 13065_2023_1082_MOESM1_ESM.xlsx-1b-Unnamed_2

Genes (11): E2F1, E2F3, LEF1, MDM2, MYC, PPP2R1A, PPP2R1B, PPP2R2A, PPP2R2D, RB1, TP53
Column: 13065_2023_1082_MOESM1_ESM.xlsx-1b-Unnamed_3

Genes (42): AKT1, AR, AXIN2, BCL2, CCNA2, CCNB1, CCNE2, CDC20, CDH1, CDK1, CDK2, CDKN2A, CIP2A, CTNNB1, E2F1, E2F2, E2F3, ESR1, FGFR1, FLT4, FOXO3, LEF1, MDM2, MDM4, MYC, NR2F2, NR4A1, PPP2R1A, PPP2R1B, PPP2R2A, PPP2R2D, RB1, SIRT1, SNAI1, SP1, TGFBR1, TGFBR2, THRA, THRB, TP53, VIM, ZEB1
Column: 13065_2023_1082_MOESM1_ESM.xlsx-1d-Additional_file_1d_Regulatory_core_interactions

Genes (32): AKT1, AXIN2, BCL2, CCNA2, CCNB1, CCNE2, CDC20, CDH1, CDK1, CDK2, CDKN2A, CIP2A, CTNNB1, E2F1, E2F2, E2F3, FOXO3, LEF1, MDM2, MDM4, MYC, PPP2R1A, PPP2R1B, PPP2R2A, PPP2R2D, RB1, SIRT1, SNAI1, SP1, TP53, VIM, ZEB1
Column: 13065_2023_1082_MOESM1_ESM.xlsx-1d-Unnamed_2

Paper: PMC10666365
